Paper: PMC10207868
Gene lists read by software from the paper's tables and supplementary files (Rummagene). Names were converted to human gene symbols, whatever the organism studied; row order is not kept.

Column: JAFES-38-S1-55.nxml--Mapped_gene
Caption: SNPs were successfully genotyped (call rate >90) and were found consistent with HWE (p>0.05) (**Table 4**)  Genotype call rate and HWE p-value information of the selected T2DM risk variantsSLC30A8GF2BP2KCNJ11PPARGTCF7L2KCNQ1HHEX/IDEGLIS3
Genes (6): KCNJ11 KCNQ1 TCF7L2 PPARG SLC30A8 GLIS3
